Paper: PMC12745820 (part 1 of 2)
Gene lists read by software from the paper's tables and supplementary files (Rummagene). Names were converted to human gene symbols, whatever the organism studied; row order is not kept.

Column: NIHMS2120887-supplement-MMC2.xlsx-filt_L1-GeneName
Genes (806): EVX2, DNAH9, GAS7, MYOZ3, ZNF274, REM2, UXS1, SPMIP4, SPTAN1, MYH15, SEC14L6, SLC6A15, STX2, KIF17, FGF18, SLC25A32, SCG3, TH, TSNAX, MARCKS, SCN1B, IMPACT, SH3RF3, PI15, CADPS, SIRPA, SAMD9, NOL4L, COL6A2, REC8, SPOPL, PBX1, NRP2, DNAJC22, EFHD1, LSAMP, MMP1, CAMK2D, ABCB1, CADM2, QRICH2, FAM204A, TPM1, EPPK1, FAM124A, CTPS2, GPR83, HR, LNP1, NKAIN1, KLF8, GYG2, LIN7A, TOX3, DLL4, NR1D2, BTN3A1, MBNL2, NFATC4, LIG4, TRPV2, PDZRN3, PRRG4, FYTTD1, SNX11, SLFN11, PCDH12, ING2, SDC2, TMEM132E, ASXL3, GSN, RIMS3, SHISA4, AP4B1, SYAP1, KCNA4, IL17RA, STXBP6, ZFTRAF1, CRYZ, IRAK2, PLPP6, CHRNA7, LPIN3, MYH14, CNIH1, RIOK1, CPNE8, ELAPOR1, SPHKAP, MAP6D1, CPNE2, HERC6, HS3ST4, CAV1, CSNK1G3, MGAT5B, CCDC125, ACAD8, TLK1, B3GALT2, BDKRB2, KLK10, TLX1, MEGF9, PLPPR1, DNAH6, ST3GAL1, MPPE1, IRF1, GFRA2, HS3ST5, MRPL11, GABRA2, NBPF15, RASGEF1B, PCDH18, TYW3, KATNAL2, INAFM2, CUBN, NFATC2IP, CNBD2, PAX7, DLK1, PCDH10, ANKRD45, MCTP1, LZTS1, ZNF558, RBSN, LGR4, SNX15, CAPN5, CPEB1, CCDC169, RAI14, SHISA6, THBD, RABGGTB, CALB1, SYT2, PEX1, C2CD2L, BARHL2, CDH6, HPGD, ZNF521, PPP1R35, NR4A1, NRG1, PGPEP1, IL1RAPL1, HRH1, TMOD1, DOCK6, CTSB, BRI3BP, GRK5, PTBP3, SRSF12, LBH, CYP2S1, TMEM121, PRDM8, WASHC4, FAM241A, SCN9A, ADCY2, BNC1, TNNI3, COL24A1, TRPC7, ATP1B2, RBBP7, DYNC1I1, GAL3ST1, SPTBN2, NEK6, CNTNAP3B, HLA-C, CILP2, PERP, TNNI1, DCBLD1, CLEC2L, GRAMD1A, CABYR, HMX1, PRKG2, AP1S2, SOX13, ADAMTS15, ADAMTS18, MMP2, SLC6A17, NEK11, ITGB3, PRKCQ, NEURL1B, DHRS12, MORN2, TIFA, PYGB, PIK3CD, ARHGAP44, DRAM1, ZNF506, SULT1A1, STAT1, TSPAN18, FAT1, PCDH7, ZCCHC3, RASSF5, ETV1, ETS1, LYSMD2, FZD1, ERICH5, HS3ST2, DYRK2, SYNE3, LYRM2, BTN3A2, UNC5D, ARAP3, HSPA1B, PRIM1, LAPTM4A, TBL1X, ITGA3, PHYHIP, CAMK4, CITED2, ASRGL1, DENND10, SLCO3A1, BHLHA15, PHYH, NRIP3, PTGFRN, PCDHA12, ZNF605, GALNT16, PITX2, H2BC21, SLC18A2, E2F5, FBXO33, LRRC55, CNST, UST, CPAP, PRKD3, KLF3, KCTD7, HEPH, VWC2L, CDH8, BRF2, EZH2, SPEF2, ADRA2A, ADORA2A, THSD1, TENM3, UBXN11, ZNF562, FAM107B, PRDM11, SLC12A4, PRKX, TMEM18, ZBTB7C, PWWP3B, BRINP3, TMC3, ZNF132, SLC7A8, HTR3B, C21orf91, TUSC1, SFRP4, YBX2, RHOF, MB21D2, CD6, GRIK4, PEG10, PRMT9, SEC14L2, KCNN2, L1CAM, SRPX, CHST11, LHX1, SEMA4B, IFT22, HTRA1, KCTD12, SH3D19, PANK3, MTHFD2, PKP4, SYNGAP1, GNG4, LUZP2, RNF220, TMSB15A, ZFP41, NLGN1, RRN3, PARD3, CXXC5, ERCC8, MAP4K2, DGLUCY, FAM131A, SIGIRR, NRF1, PSMB8, CNTNAP1, TRIOBP, KCTD5, GUCA1A, STAT3, KCNQ4, ALK, C3orf80, APOH, HIVEP1, RNF175, CCNA1, SCN5A, C11orf87, VAX2, SMAD9, CDH9, B2M, GLCE, GTF3C4, PROSER3, VCPKMT, CHRD, TACC1, NOMO1, EYS, CBLN2, ERICH3, ESRRB, MXRA7, OTUD6B, ZNF273, TMEM223, COL9A2, PRSS3, TCF7, PCDHA6, KDM6A, ELAVL2, SPSB1, CDIN1, SOWAHC, ODC1, CRYBG1, MAN2B1, ZNG1C, TMEM86A, TUBA8, AEBP1, NIT2, GABPB2, LRRC57, RILP, LRRC3B, SEMA4A, MYC, LDLRAD3, IL6ST, ZNF101, DMRTA1, PCDH17, EVI5, RDH14, BCL6, CSMD1, GNS, DYDC2, MOV10, PDE3A, ZSWIM5, ICAM1, NFIA, ARHGEF17, AVIL, GRM8, LRRC73, SPHK1, B4GALT4, PDZRN4, GPRC5C, TASOR, NDST3, NECAB3, GMPR, VWA5A, WHAMM, LRRK1, ZNF248, SEMA6D, CFAP263, CFL2, MYL9, SEZ6, TMEM150C, NID1, CHRM5, C17orf100, PCDHA10, AOX1, ALCAM, PTGER3, SLC41A2, CTDSPL2, NLRC5, ZNF467, MPPED2, EFNA1, CYP2E1, IRAK4, TXNDC15, DIAPH2, PPARGC1A, EPHA6, BLMH, SCN1A, CHGB, SHISA9, IRF9, NANS, KLHL20, HIF3A, ECI1, ZFP82, SNTG1, BMERB1, NR6A1, ZNF471, MAB21L2, OAT, PRKCG, SLC35D2, PRR7, BNIP3L, BROX, FSTL5, PIRT, TC2N, TNFRSF21, RBMS1, ZFP28, DNASE2, MYO16, DNAJC24, PARP9, MMP10, DMD, HLA-E, SLC9B2, A1BG, MPZ, PMEL, TBL1XR1, PCOLCE, ITIH4, SLC9A9, PLCD1, DOC2B, ZNF667, KPNA4, PPFIA4, ATG4A, RNFT2, RGS16, GLB1, ASS1, ANKRD13A, PROX1, CD55, MYZAP, SGPP2, CPNE3, CCDC191, SLC25A10, ROBO3, CYP2C8, ALDH1A3, FAM81A, DLG3, ID1, HS3ST3B1, LDOC1, SYTL2, GNAI1, GPR135, VPS16, MFGE8, PTPRU, TIPE3, MXI1, KCTD8, KCNN1, ZNF726, VEGFB, SYNDIG1L, SORCS1, PRMT7, TMEM187, SLC60A1, PDE12, SLC17A6, PCDHB9, SYMPK, ZBBX, PLCXD2, IER3, PARP8, CYRIB, CDC42EP4, NTRK1, TRPC3, ZFHX4, SND1, TRPM3, NCR3LG1, LIMA1, SCD5, PLCL2, RSPH9, LOXL4, SERPINF2, CHCHD2, PAFAH1B3, SEC24D, PLXNB3, GPR37, ARL6IP5, ST6GAL1, NLRP2, GLE1, UTS2, FKBP7, LINGO3, TJP3, KHDRBS2, CALY, RAB39A, ATP2B1, RAB40B, PPP3CA, GAB2, TRIM44, MON1A, EIF2B3, SCN10A, CELF2, DNAJC25, GRM7, DTNBP1, ZNF486, TSPO, LPIN2, TFB2M, TMEM255A, PLEKHA2, PCDHA2, RASGRF1, KLHL14, PLCH1, ATP7B, PRKAB2, C1orf21, PRKCB, PHIP, RAB11FIP1, DLAT, ADA2, ARHGAP20, CHCHD10, LRRIQ1, NUTM2F, SLC7A14, SMPD1, FAM221A, TCF7L2, GPR155, BTN3A3, CDC42EP3, INSIG2, BTG1, PCDHGB4, MAP3K12, SMPD3, TBX3, MED30, GABRG1, TMEM151B, PHKA1, BTBD1, KLHL1, SLC1A2, FLRT3, TXLNG, BAMBI, NPNT, SLC46A3, LHFPL3, LINGO2, EMILIN2, FCHO2, CELSR2, SLC45A4, PCDHA11, PEMT, TMEM88, DDIT4, AHRR, TTL, FUT3, ABCA1, FSIP1, ZNF680, CCN3, TMEM47, ATF4, MMEL1, MICAL2, CHM, USP3, IRX2, NOMO2, TCHP, PIR, IRF2, HBEGF, ING1, HELZ2, GPR75, TIMP1, KISS1R, LRRC7, TNR, SEMA4D, ALG10B, PTPRN2, HDAC9, SMAD3, NMT2, WFS1, TSLIG3A, SHD, SORBS3, HMGN3, PHLDA1, SEMA6A, SLC4A4, MPZL1, EPCIP, FOXK2, SLITRK5, MADCAM1, PTH1R, GRIN3A, STIL, SH3GL3, CYB5R1, NPAS4, LGI2, C22orf42, CAMK2N1, ITPR3, XRCC4, CRTC2, KCNK2, DCC, RXYLT1, LRFN5, PNPO, PCDHB10, ARSD, ZNF804B, S100A11, PSD4, OTUB2, INPP5K, LONRF1, DLL1, ARID5A, FZD6, PCDHA9, NRXN3, DTX3L, CTSF, PDE1B, NTS, HPCAL1, SPRY1, IRS1, TES, CPXM2, NTNG1, SCYL3, PCDHB2, PPP3CC, EIF1AX, LASP1NB, CDK14, STAC, NOL4, ACO1, SUCLG2, CTSL, LAPTM5, SIX5, GPR153, IL17D, GRM3, GADD45A, LTBP4, CDH12, EPB41L4B, PACC1, TARS3, LRRC4C, PDE4A, ZFYVE16, ELP4, RBP1, PTPN11, TAMALIN, CDH10, KCTD1, PLPP1, SMIM30, OLFML2A, CSF1, SMAD1, RXRG, MUC3A, OBSCN, KCNJ3, SLC17A8, DDX60L, ARHGEF9, ADAMTSL1, RHOU, STS, CPAMD8, RAB12, TRIM47, MORN1, KLHL2, PTGER4, WNT3, RABL3, PLEKHG3, BAG4, NSUN7, HEXB, ZNF677, FAM50B, ROBO2, IFTAP, ADAM23, KCNH3, HLA-B, UBASH3B, RNF212, MBTPS2, DACH1, CECR2, AMT, LRRN1, IFT70A, ZNF662, EFR3A, LGMN, CASP3, ANKRD29, NCOA3, PSAP, RAB34, RCOR2, SIDT1, PAG1, ZC3HAV1, ZRSR2, LRRC61, DCDC1, PHOX2B, PIM1, BAIAP2, PRKCH, SPRN

Column: NIHMS2120887-supplement-MMC2.xlsx-filt_L1-L2_gene_match; NIHMS2120887-supplement-MMC2.xlsx-filt_L2-L1_gene_match
Genes (95): RAB34, LASP1NB, SNTG1, ZBTB7C, SIRPA, LRRN1, CLEC2L, CALY, DACH1, DNAH9, MBTPS2, PEG10, PCDH10, TNFRSF21, GABRA2, C11orf87, KCNQ4, SYAP1, ADRA2A, NTNG1, SCN5A, REC8, IFTAP, IER3, CADM2, CTSF, PCDHA9, BTBD1, CDC42EP3, HS3ST4, KPNA4, ZNF562, ADAM23, PCDHA12, KHDRBS2, LGI2, NPAS4, KATNAL2, TUSC1, TXLNG, IRAK4, LRRC4C, SCN1A, SORCS1, PCDHGB4, ARHGAP44, CCNA1, WFS1, SHD, MMP2, HEPH, PERP, EPHA6, HTRA1, PCDHB10, NFATC4, SEMA6D, SH3RF3, LDOC1, PCDHB9, LRRC61, CD55, PCDHA6, CYP2C8, ALDH1A3, CHRM5, PLEKHG3, ARHGEF17, SLC9B2, TCF7L2, RBBP7, LRRIQ1, GRM3, NLRP2, STAT3, BARHL2, SLC6A17, LYSMD2, NECAB3, TRPV2, IRX2, PIK3CD, SHISA6, SLC9A9, DOCK6, CDH8, CHCHD2, SLC17A8, PCDHA11, MYOZ3, HMX1, ATP1B2, FAM50B, RASGRF1, SYT2

Column: NIHMS2120887-supplement-MMC2.xlsx-filt_L1-L3_gene_match; NIHMS2120887-supplement-MMC2.xlsx-filt_L3-L1_gene_match
Genes (158): BRI3BP, GPR155, NTRK1, RAB34, TMEM121, PLCH1, FAM107B, BTG1, SPRY1, GRIN3A, PDZRN4, GFRA2, BTBD1, BROX, NOL4L, LGMN, FZD1, TNNI1, SHISA6, LRRC7, DGLUCY, GRK5, AP1S2, ZSWIM5, KCNH3, CTSB, CHGB, AOX1, HERC6, SDC2, DIAPH2, ZNF662, COL24A1, TLX1, PITX2, KCTD1, NLRP2, GPR37, DCC, PRKX, TSPAN18, GNG4, CILP2, PTGFRN, SPSB1, DCBLD1, PTH1R, TMEM47, GRM7, RHOF, SEC14L2, ZNF562, TMSB15A, LGI2, ASS1, DNAH6, HS3ST2, KCNN1, SPRN, CHCHD2, IFTAP, HIVEP1, ZBTB7C, KDM6A, ALG10B, BARHL2, MPPED2, SEC24D, REM2, DNAH9, LRRC4C, ITPR3, LRRC55, REC8, TCF7L2, CPNE8, PCDHA2, FGF18, TMEM132E, SEMA6D, TBL1XR1, SRPX, DLAT, LTBP4, HTR3B, SLC17A6, PCDHA10, H2BC21, PACC1, SIDT1, MYH14, ICAM1, HLA-E, GPR153, STX2, PRKAB2, CDH9, PRIM1, CPEB1, ANKRD13A, SLC12A4, SLFN11, TXLNG, DLL1, ARHGEF9, ARHGAP44, ST3GAL1, CYP2S1, PCDHGB4, USP3, TJP3, HMGN3, SLC6A17, PHOX2B, ACO1, HRH1, ZRSR2, CCNA1, ZNF467, RBBP7, CADPS, MAB21L2, ZNF804B, WNT3, NDST3, SCYL3, LONRF1, DLL4, MYL9, LIMA1, PCDHA6, CELF2, ZNF273, ALCAM, KCNK2, SPMIP4, NTS, CAMK4, SH3RF3, GPR75, DDIT4, RSPH9, CPAP, TES, VCPKMT, CTPS2, HSPA1B, SMAD1, LDOC1, SMAD9, CDH8, PLCD1, PAG1, PNPO, PTGER3, C22orf42, SCD5, SYAP1

Column: NIHMS2120887-supplement-MMC2.xlsx-filt_1_FDR_0_1-GeneName
Genes (162): SCN1B, DGLUCY, PCDH10, ZRSR2, CDC42EP4, ZNF667, SLC60A1, PWWP3B, ADAMTSL1, TMEM132E, ELAVL2, SLFN11, GNAI1, PCDHA9, B2M, SMAD9, CBLN2, MPPED2, PHKA1, HEPH, CYP2S1, OLFML2A, KLHL1, LRRC7, BAMBI, PDE3A, CFAP263, SYAP1, LRRC61, PCDHB2, ALG10B, IRX2, ZNF506, LASP1NB, CCDC169, CHST11, FSTL5, GNG4, KCTD12, MMP2, PHLDA1, ZNF248, DNAH9, ATP7B, SHISA6, RBP1, SULT1A1, GABRA2, PDZRN4, RBBP7, PMEL, RGS16, KLF3, FAT1, ERCC8, CDH10, PCDH17, GPR75, PSAP, TMEM187, CAMK2D, C11orf87, SLC17A6, LDOC1, HS3ST5, TIPE3, GYG2, HMX1, SEC14L6, SNTG1, IFTAP, LRRC4C, THBD, PCDHA6, ZNF471, PCDHB10, MMEL1, PTPRU, TYW3, NFATC4, NLRC5, MAB21L2, MYO16, HPGD, KCNN1, CDH8, SMAD3, VEGFB, PNPO, PTH1R, UNC5D, NLRP2, ZNF558, CHCHD2, PLCXD2, ASRGL1, NPNT, CHM, VWC2L, ALDH1A3, ZNF562, DNAH6, SLC45A4, CTPS2, MMP10, PCDHA11, SLC46A3, TXLNG, PCDHA10, PCDHGB4, ZNF521, CYP2E1, DLAT, CYP2C8, ZNF132, CTSF, REC8, EVX2, DCBLD1, ZNF662, ZNF486, LZTS1, LRFN5, EIF1AX, BTBD1, PRSS3, SERPINF2, ZNF726, NTS, KCNJ3, SNX11, CNIH1, SPOPL, BNC1, ERICH3, ADAM23, PROX1, AP1S2, SLC9B2, PIM1, ARHGEF17, ID1, LNP1, RXRG, PAX7, PCDHA2, ZNF467, KDM6A, ZNF680, AMT, LIN7A, MGAT5B, FBXO33, FAM50B, HRH1, RRN3, CRYZ, CXXC5, DMRTA1, GRIN3A, MYH14, CPAMD8

Column: NIHMS2120887-supplement-MMC2.xlsx-filt_1_FDR_0_1-L2_gene_match; NIHMS2120887-supplement-MMC2.xlsx-filt_2_FDR_0_1-L1_gene_match
Genes (21): IRX2, DNAH9, ARHGEF17, LRRC61, ZNF562, PCDHA11, PCDHGB4, CHCHD2, IFTAP, CTSF, LRRC4C, NLRP2, REC8, LDOC1, PCDHA6, LASP1NB, CDH8, C11orf87, CYP2C8, SHISA6, PCDHA9

Column: NIHMS2120887-supplement-MMC2.xlsx-filt_1_FDR_0_1-L3_gene_match; NIHMS2120887-supplement-MMC2.xlsx-filt_3_FDR_0_1-L1_gene_match
Genes (26): ZNF662, TMEM132E, SYAP1, REC8, PCDHA10, LRRC4C, AP1S2, CHCHD2, GPR75, ZRSR2, DNAH9, RBBP7, TXLNG, IFTAP, GRIN3A, PCDHA2, CYP2S1, ZNF562, ZNF467, CDH8, CTPS2, KDM6A, PCDHGB4, SHISA6, MAB21L2, PNPO

Column: NIHMS2120887-supplement-MMC2.xlsx-filt_1_FDR_0_05-GeneName
Genes (112): GRIN3A, VWC2L, SHISA6, PWWP3B, KDM6A, ERICH3, GYG2, SLFN11, TMEM132E, AMT, ADAM23, ZNF471, RRN3, GNG4, CHCHD2, ALG10B, IFTAP, PCDH17, PNPO, HEPH, CDC42EP4, ASRGL1, NPNT, GPR75, PCDHB10, ZRSR2, HMX1, ZNF726, BNC1, UNC5D, PCDHGB4, CBLN2, ELAVL2, CYP2E1, PHLDA1, IRX2, DNAH9, CFAP263, PCDHA9, SMAD3, SEC14L6, PMEL, FAM50B, LASP1NB, PTPRU, ZNF562, DMRTA1, ALDH1A3, MMP2, SCN1B, LDOC1, CTSF, SNTG1, CDH10, AP1S2, ZNF248, CRYZ, CPAMD8, HPGD, LRRC61, MMEL1, HRH1, TMEM187, MGAT5B, PCDHA10, VEGFB, DNAH6, HS3ST5, SPOPL, PCDHA6, ZNF558, CNIH1, KCNN1, PROX1, ZNF680, KCNJ3, PCDHA2, KCTD12, RBBP7, PHKA1, CYP2C8, DCBLD1, REC8, ARHGEF17, CXXC5, TYW3, ZNF662, LZTS1, CTPS2, SYAP1, MAB21L2, PCDHA11, ZNF132, EIF1AX, DGLUCY, TXLNG, ZNF486, ID1, ATP7B, NLRP2, GABRA2, ADAMTSL1, PTH1R, SLC9B2, ZNF667, PCDH10, MYH14, PSAP, CCDC169, MMP10, CHM, SULT1A1

Column: NIHMS2120887-supplement-MMC2.xlsx-filt_1_FDR_0_05-L2_gene_match; NIHMS2120887-supplement-MMC2.xlsx-filt_2_FDR_0_05-L1_gene_match
Genes (18): PCDHGB4, REC8, CTSF, NLRP2, IRX2, LASP1NB, ARHGEF17, IFTAP, ZNF562, LDOC1, SHISA6, PCDHA9, DNAH9, CHCHD2, CYP2C8, PCDHA11, PCDHA6, LRRC61

Column: NIHMS2120887-supplement-MMC2.xlsx-filt_1_FDR_0_05-L3_gene_match; NIHMS2120887-supplement-MMC2.xlsx-filt_3_FDR_0_05-L1_gene_match
Genes (20): PCDHA2, DNAH9, GRIN3A, PNPO, CTPS2, PCDHA10, TMEM132E, ZRSR2, RBBP7, ZNF562, SHISA6, GPR75, IFTAP, SYAP1, PCDHGB4, KDM6A, AP1S2, REC8, MAB21L2, CHCHD2

Column: NIHMS2120887-supplement-MMC2.xlsx-filt_L2-GeneName
Genes (554): B3GNT5, SHISA6, TAGLN2, ACKR1, PPP1R1C, UGP2, IRX2, TMEM158, ADGRB2, NAAA, FAM174B, COL22A1, MYOZ3, HAPLN4, NHS, AKAIN1, HMX1, LRRC4C, RNF182, CLDND1, PCDHB12, GID4, ARHGAP44, SNTG1, CALD1, REEP1, MAP3K13, TYSND1, PCDHGA10, FAM50B, C5orf63, TLE4, CDK18, A2M, FANCA, MX2, MKRN3, HTR1B, RASGRF2, ATOSA, PCDHB9, TBX20, DOCK6, SWSAP1, DOCK10, SHD, CDH13, PIK3CD, PLD6, PIGS, FAM163A, LRRC61, BCL11B, ITM2C, CCNA1, REC8, TRPV2, BUD13, KCNIP3, CREB3L1, INSYN1, ATP1B2, ASB13, LHFPL5, RASGRF1, FSIP2, ULBP1, FOXN3, SLC26A11, EDNRB, SIRPA, PCDHA9, ASB6, IRGQ, GRP, MPP1, NLGN4X, RAMP1, GRM3, NTRK3, BAHCC1, IER3, ZNF385D, REPS2, ZFP3, SYNGR2, SYNGR1, APOE, PCDHB5, RASGEF1C, KIAA1217, SCN8A, DLEU7, PLS3, SALL1, AARS1, GPR88, RPP25, C11orf87, LAMC2, ZNF568, FADS2, RASGRP1, TNFRSF21, CDC42EP3, COA6, ANGPT1, B4GALT6, LIX1, CDK15, NCKAP5, PCDHGB6, WRAP53, METTL15, SAMD12, ACTRT3, SPAG1, SLC67A2, RBM20, PCDHGB4, ABCG4, EGFLAM, KCNJ4, BDH1, NFE2L3, SORCS1, NDST4, MSN, SPRTN, ADCYAP1, DACH1, ZNF473, ZNF300, LDAF1, RHOB, TAPT1, FMN1, L3MBTL3, LASP1NB, ANK1, SLC9B2, NYNRIN, CCN1, WASF3, P2RY1, ELMO3, UBE2B, CCDC177, CA10, RTN4RL1, RBBP7, EPS8L1, PSD3, PPARGC1B, ADRA2A, SYT2, CAND2, CD55, HEPH, ANXA3, GABRG3, ATG9B, KCNQ4, MINDY4, LRRTM1, SCN5A, PCK2, NALF1, NEDD4, UBXN6, PCDH20, TRDN, IFI16, NAPRT, PRLHR, PPP1R14C, STAT3, SLC17A8, IRAK4, ARL6IP1, TXLNG, ALDH1A3, B4GAT1, PCDHGB7, C2CD2, KCNJ12, NOTCH2NLC, MAGEE1, MMP2, TLE2, ENOX2, FILIP1L, HTRA1, TMEM38A, NDRG1, KIAA0319L, KCNIP4, PAPPA, SCUBE2, CDHR3, GREB1L, CFAP57, GRAMD1B, TEN1, MKKS, CCND2, FBXO8, CACNA1G, FGF10, NOTCH2NLA, SLC26A2, ARRDC4, OPCML, CNR1, ACTA2, SYT1, IGSF1, MELTF, RIPOR2, SLC18A3, VPS37C, TCEA3, TUBGCP3, SH3RF3, SLITRK4, RAB3B, ARHGAP22, ZNF229, CENPVL3, CHCHD2, PKP3, ZNF385A, MED12L, NES, SLC35D4, ZIC1, SBNO2, TENM4, PPFIBP1, CYTH2, NLRP2, ACTG2, SNAPC5, RNF157, PAQR9, RHBDL3, ZNF140, PTAR1, CNTN4, SIRT5, PCDHB15, ATP1A1, CPLX1, CSGALNACT1, PLXDC2, QNG1, GABRA2, C8orf48, ZNF875, DNAAF1, CAMKV, PPTC7, FILIP1, PLEKHG3, NFATC4, CNTN6, ERAP1, AKAP5, CDH8, WIPF3, KHDRBS2, BAIAP2L1, CHRNB1, WFS1, FAM135B, KCNB1, LPCAT2, IRX3, PEG10, SLC6A17, MBTPS2, ARC, ZNF738, AKNA, SCGN, PCDHA6, NFIC, LGALSL, SLC30A4, PAX2, CHRM5, SLC6A1, FIBCD1, QPRT, EVC, BARHL2, RASGEF1A, NHEJ1, ZNF483, FOXD4, ARB2A, GDF11, TSPAN13, IRX1, EPHA6, ZNF275, GPR50, UQCRFS1, CCDC85A, PCDHA12, WDPCP, CTSF, ZFX, FOXD4L1, PCDH10, TUSC1, CACFD1, SLC43A3, PLA2R1, CADM2, ZNF124, PSMD10, IQCK, NXPH1, GM2A, OPN3, ADM2, DDN, RAPGEFL1, ATP2B3, SNRNP35, HS3ST4, PTGER2, SYAP1, CCDC112, CLDN3, ATP11A, C2orf81, KATNA1, FAM171A2, NECAB3, AGER, PCDHA13, DUSP22, LRRIQ1, DUSP7, EPHB6, NTNG1, RUNX1T1, PCDHB10, SLC9A9, GDNF, MGAT4A, EPHA7, EN2, NDUFA6, ABHD11, BEST1, HS6ST2, SLITRK3, ARHGAP6, NEUROG2, RAB31, PCDH11X, CPLX2, SERINC2, GLB1L3, MEI4, RBFOX1, IRX5, VSTM4, ZNF829, TSFM, ULBP3, B9D1, ADM, BTBD1, ADAMTS2, LYSMD2, SERTM1, LRRN1, ZNF585B, NTNG2, MMD2, COX7A1, SOX11, NAP1L3, CHMP2A, B3GALT1, PTPRT, HPDL, PLCD3, UNC13B, NIM1K, LRP4, MC4R, ABCD2, SLC18B1, CYP2C8, NPAS4, PTPN3, CDK16, KATNAL2, NR2F2, PSMG3, PHF24, TEAD1, TRAF3, IRAG1, FRMPD3, EMILIN3, ARHGEF17, MCOLN3, PCDHB16, NPR3, FRG1, COMT, MRPS30, COXFA4, ERP29, ANO3, AIFM3, TCERG1L, KAZALD1, PRCP, NSF, PCDHGA9, KPNA4, PCDHGA7, ZNF562, DNAH9, TOM1L2, GET1, ZNF717, HUNK, ADAM23, HBQ1, HES6, MTX1, ACSL6, GAL3ST4, RSPO4, PUS7L, VSTM2B, CCDC80, LRAT, SNAP25, KLHL30, RIMS2, CYP26B1, UCHL5, IDH3A, C16orf86, OSMR, VCAM1, LGI2, BBX, MORN4, VGLL4, PENK, LDOC1, MYADML2, OXCT1, RASSF1, AQP5, PTPRR, ZNF883, DHRS4L2, PCDHB8, MAP3K14, MMP17, PPA2, FAM78B, GTF2F2, CNNM1, SLC16A7, ACADSB, PCDHA11, GRM4, ADAT1, FAM110B, ZBTB7C, TRNT1, MRPS18B, CELF6, PERP, PEAK1, TRIB2, CENPI, SCX, TCEAL1, HEYL, GPD2, TMEM182, PBDC1, MAPK9, KCNA2, FNBP1L, MPHOSPH8, PCDHGC3, THY1, MDH2, TBX18, TRPM6, JAZF1, SGPP1, SEMA3E, LPL, NT5M, PPM1H, MATCAP2, MEST, PTPRO, RRAS2, SCN1A, HMBS, DUSP23, TRIM61, ZDHHC15, PLEKHO2, ZNF736, HCN1, TPST1, KCNA1, JADE2, MT1F, SSH3, RAB34, FZD9, DGKG, MYOM1, RSRC1, MAPK15, TMEM132D, SSTR1, TRIM4, IFTAP, CFAP206, SNCB, MRPL34, KCNS3, ISOC1, NNT, CLEC2L, SDK1, GABBR2, CALY, FOXG1, TCF7L2, PARD6G, DLK2, CCND1, SEMA6D, PSTPIP2

Column: NIHMS2120887-supplement-MMC2.xlsx-filt_L2-L3_gene_match; NIHMS2120887-supplement-MMC2.xlsx-filt_L3-L2_gene_match
Genes (128): IFTAP, ZNF275, RBBP7, SEMA6D, MC4R, VSTM2B, ZNF562, CALD1, SEMA3E, CCNA1, GDNF, CREB3L1, SHISA6, ULBP3, RPP25, TOM1L2, SYNGR1, QPRT, FIBCD1, MMD2, PLXDC2, PSTPIP2, PTPRR, GRM4, ATP11A, FAM163A, PLD6, IRX1, UGP2, PTPRO, ADCYAP1, NLRP2, JADE2, PCDHB15, CDH8, LDAF1, ANGPT1, ADM2, CELF6, PSD3, LDOC1, PPFIBP1, CHCHD2, REC8, L3MBTL3, ZFP3, ZNF829, GABRG3, IRX3, PCDHGB4, SGPP1, MMP17, KAZALD1, HPDL, RTN4RL1, CDK16, GDF11, PPTC7, ITM2C, RUNX1T1, TXLNG, LRRC4C, TRIM4, BTBD1, NPR3, KCNJ12, SALL1, ZNF300, VPS37C, HEYL, LRRTM1, PLS3, PTPN3, BARHL2, ENOX2, PAX2, ARHGAP44, EMILIN3, SYAP1, MX2, HES6, VCAM1, ZNF568, PIGS, FSIP2, WDPCP, CDK18, B3GNT5, VSTM4, APOE, LGI2, CCDC80, PCDHA6, ZNF736, DNAH9, IRX5, SH3RF3, TCF7L2, GABBR2, SLC6A17, DHRS4L2, TPST1, PTPRT, FADS2, CNTN6, TLE2, JAZF1, PENK, CNTN4, RHBDL3, ANK1, CCDC85A, ZBTB7C, ZNF229, NSF, NTNG2, TCERG1L, THY1, RAB34, PSMG3, NXPH1, ULBP1, SCUBE2, NDST4, FILIP1, NEUROG2, ACTA2, SLC30A4

Column: NIHMS2120887-supplement-MMC2.xlsx-filt_2_FDR_0_1-GeneName
Genes (118): ZNF562, LRRC4C, CALY, EPHB6, PCDHGA10, LDOC1, PCDHA9, RASGRF1, ATP2B3, EMILIN3, CYP2C8, HS3ST4, KHDRBS2, COX7A1, DACH1, LASP1NB, CNTN4, IRAK4, RASGRP1, MEI4, DGKG, TRIM61, NLRP2, FOXG1, PTPRT, PAPPA, PCDHGB6, TMEM132D, TRIM4, PCDHGA9, DNAH9, ABCD2, TUSC1, BARHL2, SEMA6D, PCDHA6, ZNF875, GLB1L3, PCDHB16, CHCHD2, SLC9A9, COL22A1, EPHA6, NCKAP5, CNTN6, ARRDC4, CPLX2, PCDHA11, LYSMD2, ZNF568, C8orf48, RBFOX1, PCDHA13, ZNF300, LRRTM1, SEMA3E, CTSF, CCDC85A, IRX1, LRRC61, FAM135B, C11orf87, ZFP3, ZNF717, PCDHB9, SNCB, FRG1, DLEU7, SLC67A2, UQCRFS1, SIRPA, HAPLN4, CADM2, IRX2, SLITRK4, SHISA6, HCN1, PCDHA12, FOXD4, KCNA2, NEUROG2, NTRK3, CCND2, ARHGAP44, ANO3, CDH8, ABCG4, MKRN3, ZNF229, TCEAL1, PCDHGB7, PCDHGB4, CNNM1, CHMP2A, SNAP25, UNC13B, SERTM1, A2M, ELMO3, PCDHGA7, RNF157, TAGLN2, PCDHB15, FSIP2, IFTAP, PCDHB5, NDST4, PTPN3, GRAMD1B, ZNF736, KCNIP4, ZNF483, ZNF585B, MT1F, TCF7L2, MEST, ARHGEF17, REC8
